Paper: PMC8904372
Gene lists read by software from the paper's tables and supplementary files (Rummagene). Names were converted to human gene symbols, whatever the organism studied; row order is not kept.

Column: 10552_2021_Article_1543.nxml--Gene
Caption: After STRING analysis, 66**3**  The nodes of the PPI network with high degree in lynch syndrome–colorectal cancer and lynch syndrome–endometrial cancer-specific genesGAD1SOX2ASCL1ELAVL3NEUROG3ELAVL4PYYOLFM3TPH1CHATRPL17CDC45NDUFC1UQCRQLY6K
Genes (16): MRPS12, CA10, SNCB, SST, GABRG2, CHGA, RPL15, KIF20A, NUF2, COA6, NPY, GCG, SNAP25, NEUROD1, WDR31, SYT4

Column: 10552_2021_Article_1543.nxml--Gene_1
Genes (15): NDUFC1, OLFM3, RPL17, ELAVL3, TPH1, GAD1, PYY, SOX2, LY6K, UQCRQ, CDC45, NEUROG3, ELAVL4, CHAT, ASCL1

Column: 10552_2021_1543_MOESM1_ESM.doc-0-BCL9L
Caption: Supplementary file1 (DOC 135 kb)
Genes (45): URGCP, STPG4, LPO, HABP2, TM4SF19, IRX5, TCF24, WNT2, F2, EIF2AK1, SPAG17, DMRT3, IGFL4, LEMD1, COL10A1, PCDHB7, PFAS, CACNA1G, COL18A1, NEXMIF, CST1, PRDM12, MEGF6, PTPN11, KLK6, TCF7L2, SLCO1B3, BNC2, HIF3A, EPYC, FEZF1, CST2, SFTA2, SIPA1L3, MPP4, ZNF16, LBP, SLCO1A2, ESM1, KCNG1, TAS2R38, MMP13, KDM6A, FOLH1, MEX3B

Column: 10552_2021_1543_MOESM1_ESM.doc-0-SALL4
Caption: Supplementary file1 (DOC 135 kb)
Genes (42): CST5, AKAP4, SMKR1, TRIM72, POU3F2, CCDC78, DHRS2, FBXW12, CLDN16, TAL2, TTLL9, AGRP, COMP, IFITM5, STRA6, COL11A1, AKR1C4, MMP7, FOXQ1, CLEC5A, RAD51AP2, IFNE, PGC, GSC, LY6G6F, SPATA12, SMCO2, CSTL1, PTRH1, CACNG8, KRT80, C9orf50, TNNT2, TMEM40, FABP6, RP1, FGF17, C20orf144, GAD1, EPHX4, PGBD1, CXCL17

Column: 10552_2021_1543_MOESM1_ESM.doc-0-KCNB2
Caption: Supplementary file1 (DOC 135 kb)
Genes (60): NAP1L2, B3GNT6, SNAP25, ELAVL4, PTCHD1, SCG3, SCN11A, BMP3, PRIMA1, CHODL, HTR3A, PCDHA1, CNTN6, PCDH10, BEST4, B3GALT1, AQP12A, SVOP, MT1M, FCRLA, CAV3, SPIB, ANKS1B, CELF4, PDE6A, CNTN3, GUCA2A, NTNG1, VXN, FAM181B, KCNIP1, CYP2J2, RPH3A, ENHO, GALNT13, ZG16, CNGB1, PIRT, GPR88, SIGLEC11, CXCR5, ABCA8, SI, LRRTM4, CCL13, LIPC, KCNA3, CTNNA2, SLC17A1, CCNA1, TMEM100, CD177, KRABD1, RIT2, GBA3, TMEFF2, HS6ST3, TNFRSF13B, CWH43, KCNK2

Column: 10552_2021_1543_MOESM1_ESM.doc-0-MIR8071-2
Caption: Supplementary file1 (DOC 135 kb)
Genes (57): SYT4, COL19A1, TPH1, CCDC178, TUBB4A, IGSF11, BEST2, UGT1A9, ELAVL3, CACNG7, CNR2, MLIP, CIMAP2, TAT, KCNJ16, MYPN, TAS1R1, FGFBP2, GFRA2, PLA2G2C, FAM163B, CHGA, BFSP2, MAP1LC3C, MAL, UTS2B, DNER, CHST5, HTR7, RORB, ALPI, SHOX, DPEP3, NKAIN3, CPNE4, CYP8B1, HTR4, SMIM28, REP15, NSG2, GP2, SMIM43, FER1L6, HOXD1, CTNND2, GCGR, STXBP5L, ACADL, TMEM151B, DPYSL5, CFAP95, DIRAS2, LRRC18, SEMA3E, GNG8, CBLN2, SLC7A3

Column: 10552_2021_1543_MOESM1_ESM.doc-0-ATCAY
Caption: Supplementary file1 (DOC 135 kb)
Genes (53): FCER2, LRRTM1, IL2, NCR2, SLC6A15, RASGEF1C, LRP1B, DPP10, LVRN, SH2D7, ASCL1, LRAT, BEND4, OR2W3, SPINK2, UGT1A8, SLCO4C1, SCGB2A1, AMER3, POU3F4, CLVS2, MEP1B, CA7, KLHL34, MOBP, SLC16A12, CA10, KRT27, ROPN1, SCGN, TMEM132D, FUT9, CNTFR, SPX, ERBB4, CIDEA, ZMAT4, AQP8, KLRF1, TRPC7, ASTN1, TNFRSF17, MS4A12, CLDN19, IGLL1, CRB1, FCRL4, SULT4A1, KBTBD12, ARX, ADCYAP1R1, KRT9, CALY

Column: 10552_2021_1543_MOESM1_ESM.doc-0-RPL10L
Caption: Supplementary file1 (DOC 135 kb)
Genes (55): P2RX2, MUSK, PAX4, FOXD3, STMN4, ECRG4, CPB1, PROKR1, KLK13, PHOX2A, GABRG2, TTR, SOX2, SLC27A6, CA1, CUX2, ITPRID1, SVOPL, NRSN1, RXRG, TEX11, CLCA2, TBPL2, SFRP5, SST, SLC7A14, PKHD1L1, GPC5, SNCB, IL5RA, NPY, SGCG, CRYBA2, DUSP21, MRGPRX2, NRAP, UNC5D, PIK3C2G, MYOC, NEUROG3, P2RY4, ERICH3, GSG1L, XKR4, IL1RAPL1, LRRC3B, LHFPL4, NELL1, ARPP21, TCEAL5, SLC4A10, C11orf86, FYB2, RIMS4, CNTN5

Column: 10552_2021_1543_MOESM1_ESM.doc-0-NUPR2
Caption: Supplementary file1 (DOC 135 kb)
Genes (52): HTR3C, HTR3E, IQCM, HS3ST6, CHAT, NPY2R, OTOP3, SLC13A1, OLFM3, GUCA2B, RFX6, RALYL, SNRPD2, KCTD4, GNPDA2, ABCB11, ST8SIA3, VSTM2A, NGB, KRT24, ZNF492, KRTAP13-2, CDH10, SLC17A8, SLC30A10, GNG13, INSL5, HMX3, INSM1, RAB6C, ZDHHC22, NEUROD1, GPR15, DAO, LMX1A, CHST9, ZFC3H1, KHDRBS2, ARID4A, GCG, TRAPPC3, MMP27, SYT10, TMIGD1, PHOX2B, CLDN8, LCA5, PYY, ZNF140, DHRS7C, AADACL2, PPY

Column: 10552_2021_1543_MOESM1_ESM.doc-1-CNTNAP4
Caption: Supplementary file1 (DOC 135 kb)
Genes (11): XIAP, TBX20, APTX, CDC45, LIN37, BHLHA15, ERP29, PDHA1, RIMS2, UNC50, NAA35

Column: 10552_2021_1543_MOESM1_ESM.doc-1-CRYBG3
Caption: Supplementary file1 (DOC 135 kb)
Genes (9): RBM7, OR4S2, GON4L, SEMA6B, CYB5D2, TCEAL1, GTF3C5, RPL15, PCSK7

Column: 10552_2021_1543_MOESM1_ESM.doc-1-DMBT1
Caption: Supplementary file1 (DOC 135 kb)
Genes (11): KIF20A, SMURF1, COA6, ARMCX6, RINT1, CTSC, GPAA1, SLC10A4, ACP2, PTPDC1, TUBB8

Column: 10552_2021_1543_MOESM1_ESM.doc-1-DOCK2
Caption: Supplementary file1 (DOC 135 kb)
Genes (12): RBM12, NUP50, BRK1, NUF2, CFAP251, LSMEM2, SCO2, NDUFC1, SLC35A4, PRRT2, CLPSL2, ABCD2

Column: 10552_2021_1543_MOESM1_ESM.doc-1-ERCC6L2
Caption: Supplementary file1 (DOC 135 kb)
Genes (11): H2AC13, ZBTB33, OSTM1, CDC20B, POP5, FUNDC2, PEX11A, ZNF841, ZDHHC21, EMC1, TMTC3

Column: 10552_2021_1543_MOESM1_ESM.doc-1-GPR85
Caption: Supplementary file1 (DOC 135 kb)
Genes (12): ARFGEF2, ERICH4, PDE7A, ERH, WDCP, MED30, LY6K, ACKR4, ANAPC15, DNAJA3, ATG9A, MRPS12

Column: 10552_2021_1543_MOESM1_ESM.doc-1-PSME4
Caption: Supplementary file1 (DOC 135 kb)
Genes (10): PDCD2L, TMEM39B, MITD1, HAPLN1, IDH1, CCNK, ZPBP, HSDL2, WDR31, UQCRQ
